Paper: PMC9407263
Source: Rummagene, which extracts columns of genes from supplementary tables. Genes are given as human symbols even where the study used another organism, and not in the table's order.

Column: genes-13-01346.nxml--Protein
Caption: of five randomly selected intra-protein interactions to assess the differences in the runtime (See **Table 3**)  Runtimes in minutes for three different calculators, including our own, on 5 different randomly selected proteins. Though our calculator is designed for intra-protein interactions, it can easily be used for inter-protein interactions. The reverse is not true for the other calculators. Hence, this test was conducted on inter-protein relationships. Note that runtimes are approximate and based on email notifications of when jobs started and finished for BIS2Analyzer and MISTIC2LMNACDK2RB1ARELL
Genes (5): ELL, LMNA, RB1, AR, CDK2
